Gene lists read by software from the paper's tables and supplementary files (Rummagene). Names were converted to human gene symbols, whatever the organism studied; row order is not kept.

Genes (19): FER EPHA2 NTRK1 ZAP70 FGFR4 FLT4 EPHA7 PTK7 KIT FGFR2 FYN EPHA8 AKT2 BLK FGFR1 TEK MUSK MET CSF1R
Column: v1.xml-Table_1-Gene

Paper: PMC2704549
